Paper: PMC9791836
Source: Rummagene, which extracts columns of genes from supplementary tables. Genes are given as human symbols even where the study used another organism, and not in the table's order.

Column: main.nxml--Station
Caption: and neap tides was 0.87 ± 0.26 mgL_1 and 0.52 ± 0.17 mgL_1, respectively (**Table 4**)  Dissolved nutrients, salinity and chlorophyll-a distribution in the tidal mangrove creeks (spring vs neap; high vs low tides)C1High tideSpring tideNeap tideC2C3C4C5C6
Genes (5): C2, C3, C4A, C5, C6
